Gene lists read by software from the paper's tables and supplementary files (Rummagene). Names were converted to human gene symbols, whatever the organism studied; row order is not kept.

Genes (33): ACP6, CREB1, CRHR1, CRHR2, DIO3, DNMT3A, DNMT3B, EZH2, FBP1, FOXO1, GAPDH, GHR, GPX1, GPX3, HSPA1A, HSPD1, HSPH1, IGF1, IGF1R, IGF2, NFE2L2, SLC3A1, SLC6A14, SOD1, SOD2, TBP, TDG, TRPA1, TRPV1, TRPV2, TRPV3, TRPV4, TXN
Column: mmc1.docx-0-Gene

Paper: PMC10907853
